Paper: PMC4497397
Source: Rummagene, which extracts columns of genes from supplementary tables. Genes are given as human symbols even where the study used another organism, and not in the table's order.

Column: rrv024.nxml--Symbol
Caption: no necrosis-related or autophagy-related genes (data not shown). The number of apoptosis-related genes was **3**  The downregulated apoptosis-related genes in the nuclei of X-ray–irradiated CD34+ cells cultured under cytokine-free conditionsATF2ATF3ZNF423MLLMKI67PAWRCDC25CSYCP2HLFLEF1CDK6TNP2SMAD6CAMK4ZNF622GSK3BSMARCB1FLI1TSC22D1SOX5ARHGAP35SATB1PPP5CSMAD3NFKBIDSOX6RUNX1T1TYMSSOX17RASSF1RAG1HEY1ZEB2RGNMSRB2EBF1NKX2-5RELAESR1NCOA2TEX11IRX1NR1I3CSRNP3NOVA1ING5TAL1HMGA2
Genes (48): HEY1, SOX17, FLI1, RGN, KMT2A, PAWR, SOX6, ZEB2, TAL1, ESR1, CDC25C, TEX11, TSC22D1, HLF, NOVA1, NCOA2, SMAD3, ZNF423, IRX1, ATF2, MSRB2, RASSF1, HMGA2, ING5, CAMK4, CDK6, NR1I3, SOX5, NKX2-5, GSK3B, NFKBID, RAG1, TNP2, RUNX1T1, CSRNP3, SATB1, ATF3, ARHGAP35, PPP5C, MKI67, SYCP2, SMAD6, SMARCB1, LEF1, EBF1, ZNF622, RELA, TYMS
